Paper: PMC10242659
Gene lists read by software from the paper's tables and supplementary files (Rummagene). Names were converted to human gene symbols, whatever the organism studied; row order is not kept.

Column: CNR2-6-e1828-s003.xls-m6a_cor-Unnamed_1
Caption: DELs (114 upregulated and 300 downregulated) were obtained, with detailed information provided in Table **S2**  TABLE S2. Detailed information of the correlation between DELs and m6A‐related genes  Click here for additional data file
Genes (27): PCIF1, TRMT112, YTHDF1, SRSF3, WTAP, CBLL1, ZCCHC4, YTHDC1, ZC3H13, PRRC2A, METTL16, NXF1, ALKBH3, YTHDC2, FMR1, YTHDF3, LRPPRC, ALKBH5, HNRNPC, VIRMA, FTO, RBM15B, XRN1, RBM15, METTL14, SETD2, YTHDF2
